Source: Rummagene, which extracts columns of genes from supplementary tables. Genes are given as human symbols even where the study used another organism, and not in the table's order.

Genes (43): COL23A1, SPARC, WASL, SERPINE2, RASSF2, CSRP1, LAMA5, TAGLN, VSNL1, TENM4, RAB15, PSD3, GMPR, VAMP8, DUSP23, EFR3A, SLC25A29, GSN, TFAP2C, ANXA3, SDF2L1, COL17A1, PVR, RCN1, COMT, GLIPR2, ENO2, EPCAM, FLNC, ITGAV, ACSF2, PYGB, PROM1, CACNA2D2, TMEM132A, PSTPIP2, ANXA1, PHLDA3, HEG1, PPM1F, PRAME, HIC2, TCL1A
Column: DM2019-8298524.nxml--Increased_in_TCam-2
Caption: similarly significantly differentially expressed proteins/genes. The exact names of the genes are listed in **Table 1**  Differentially expressed genes compared with van der Zwan et al. [9] and the results of the present study. The table shows the identical genes, which are differentially expressed in NCCIT or NTERA-2 compared to TCam-2ACAT2AP1S2ARMCX2ARRB1ASS1BCAT1C1QBPCECR5CRABP1CTSCDPYSL3GFPT2HPRT1IQGAP2MAD2L2MGST1PFASPNMA2POLR3GSH3BGRLSOX2TMCO1UGP2

Genes (23): CRABP1, GFPT2, CTSC, ACAT2, SOX2, MGST1, PFAS, DPYSL3, AP1S2, SH3BGRL, POLR3G, BCAT1, PNMA2, ARRB1, ARMCX2, TMCO1, HDHD5, UGP2, C1QBP, MAD2L2, IQGAP2, ASS1, HPRT1
Column: DM2019-8298524.nxml--Increased_in_NTERA-2_NCCIT

Paper: PMC6745167
